Paper: PMC3721524
Gene lists read by software from the paper's tables and supplementary files (Rummagene). Names were converted to human gene symbols, whatever the organism studied; row order is not kept.

Column: v1.xml-Table_1-Gene; v1.xml-Table_3-Gene
Genes (5): POU5F1, SOX2, TCF7L2, APC, LIN28A
